Source: Rummagene, which extracts columns of genes from supplementary tables. Genes are given as human symbols even where the study used another organism, and not in the table's order.

Genes (8): ANK3, CACNB3, GRM7, NCOA1, NCOR2, PDE4B, SIRT1, VEGFA
Column: v1.xml-Table_2-Gene

Paper: PMC5026930
